Gene lists read by software from the paper's tables and supplementary files (Rummagene). Names were converted to human gene symbols, whatever the organism studied; row order is not kept.

Genes (1007): SLC28A3 COX6A1 UBQLN1 TAT CRYZL1 SSMEM1 RCN3 MIB2 ITGB8 GPR88 MOB3A BCL6 ACSM2A POGLUT2 KCNJ10 LMX1B FAM50A SYNGR4 PABIR1 C1orf52 C19orf44 CYP7B1 MAP2K3 IP6K3 GCK CAV3 CAPN3 STK31 TNRC6A METTL27 PTBP1 PAX1 NBEA SACK1H KNG1 FNDC3A ORMDL1 MYEF2 CLN5 FXYD2 C10orf120 OR1E2 PEX2 CABP2 TSNARE1 FXYD4 KMT2C CLEC11A MYLK SPIN3 CXCR5 CDH3 AGTR2 PCDHB14 FFAR4 ZNF865 HMG20B PLAAT1 SEPHS1 IFFO2 MAT1A MRPL23 CNPY4 APOA1 PRNP HNRNPF RBM7 EDA2R APOL1 CD200 RNF144B BCAR3 TLE1 MSLN RRP1B MAGEC1 SIM2 MBL2 ZNF430 ZKSCAN1 FAM47E DCUN1D1 CFH PPIP5K1 TNFSF9 ACP1 WDR5B SLITRK5 KLK1 TEAD4 FAM114A1 SLC7A3 PPP1CC RIN3 PCDHA8 TMC1 TBC1D22B ETNK2 SNTN MON1B APP GALNT11 CIMAP1D BPIFA2 TEX55 DEFB131A SON DGCR8 LRP3 CCDC6 MACC1 SOX3 RBP5 KCNE4 VCY BPNT2 OR2H2 DUS1L PTER E2F7 PFKFB3 P2RY11 SCML1 BCOR NXNL1 TTR GFAP TMEM126B PLA2G12A LONRF2 MYH7 ACP4 E2F8 DUSP10 PRLH CREB3L3 SRPK3 AVPR2 WFIKKN1 DDX19B JUP CREG2 GALNT9 TLE3 OR4X1 NFIB FNDC9 ACTN1 TMEM9 TOPORS PRRC2A EPYC H4C13 DROSHA GBX2 GAST ZFYVE28 ZNF433 TMTC3 MECP2 STH EPHX1 PASD1 TUBE1 THTPA INF2 CRYBB2 FRY VCPIP1 AVEN DUSP21 STEAP1B TTC23L TOMM5 PCDH15 GPR17 CASP4 ZC3H3 KCNJ5 CDSN SDF2 SLC24A2 POMGNT1 GFY SPON1 IGFBP6 NPFFR1 MOV10 ATG13 BRPF1 CNTFR NIPSNAP2 KRTAP22-2 PRR7 SLC6A2 DOK5 SLAIN1 PRAMEF19 RAET1G NDUFC1 SOX11 GNAL SCGB3A1 KRTAP5-2 SLC22A6 EAF2 WDFY3 ACSS2 WNT8A CLCNKA MGAT4A SMARCD3 UNCX CKLF SAA2-SAA4 AIMP1 BTRC SLC16A11 PPARGC1B ZNF444 ZSWIM4 PGK2 RERG NUDT2 SEC11C RET SLC30A8 KANK4 LRRC32 TCF24 HOXB8 HM13 NUCKS1 ACP5 KIF21A DEFA1B KRTAP5-5 KAT6B USP34 GALP GBE1 TDRD6 ARMC12 ZEB1 SSBP2 FLT4 CCDC38 AP5S1 RALGAPA1 ACOT8 ALDH9A1 CTPS2 KLHDC8B GPR4 MIMS2 SPHKAP PRAF2 ARFIP1 KDM4C TMEM233 SAA4 C20orf141 SPIN4 CES5A IFNAR2 PRKCZ SERPINA4 SHISAL2A VBP1 ZNF486 UGT2B15 PRICKLE3 ACTA2 CYSLTR2 HOXD1 ERC1 HSD3B1 DYNLL1 ZNF135 ARSG TDP1 YOD1 FLI1 IFT140 AKR1C4 GHSR IER5L IFIT2 CHCHD6 ARRDC3 PRAMEF7 CCDC34 CCDC12 NEUROG2 PGP POGLUT3 NUP153 GLIPR1 EPHX2 PHYHIPL CAPN15 MMP19 DCD CARD11 IFT88 MITD1 ARAP3 CT47A1 TNK2 ZMAT1 CYTL1 PDP1 TSPO OGFOD2 CRABP1 FOXM1 EPHA8 SOCS7 RALGAPA2 GNG4 MAB21L1 ADCY5 TPTEP2-CSNK1E FAH EFNA1 LOXL3 HHATL PMP2 C5orf63 JMJD4 CCDC50 GATA6 SEMG1 GPS2 MRPL58 BBS12 NAT16 COL6A5 ALDH8A1 TMEM260 OR52E2 OTOG FAP SH2D5 PCDHA4 STK32C PRF1 ZAR1 KLHL12 TMPRSS7 IGFBP4 DSG2 TRPV5 CAPSL JDP2 FAM174A ZNRF3 MSL1 OXTR PSEN2 TCEAL7 INSM1 LPIN2 DSE KIAA0040 LSM12 CENPF XTBD1 PHF6 VCX PARD6G RNASE3 CD1A ZNF764 CSNK2A1 KLF5 PDZD9 UBE2R2 LY86 UBE2S C16orf89 MKI67 ZNF570 OR52B2 VAMP3 SGCE ARID3B PLEKHA1 SORCS2 SPATA31D4 SLC60A1 PRSS22 XPO5 ARHGAP32 CPD SULF2 CORO1B FOXD2 KRT13 TLNRD1 GREM2 IFI27L2 WFDC2 CHI3L2 LENG1 EHMT1 MMP14 KLHL22 JAM3 ATP11C ZNF462 KRTAP9-1 TWIST1 PTEN NXT1 NR5A1 PDE6G SMIM24 USP17L13 MFAP2 RETREG1 OR2M5 MGAT5B EI24 CAMK2N2 TAS2R38 CAPNS2 OR2W1 FDX1 CYB561A3 CDC25B UMOD DEFB123 FOCAD TMC6 CHRM2 CALR IPO4 CEL VSTM2A ZMIZ1 CPEB3 COPZ2 C16orf54 WFDC12 IL1B SPMIP5 OPRD1 LRIT3 IL17F IFNA4 CXADR ITPKA C1QTNF5 ZNF592 CPN2 OR10G4 UBR5 MAGI1 YBX1 PRG3 TENM1 MARCHF8 KLF1 FRYL SLC45A2 NLGN4X LY6G5C ALDH7A1 APRT C12orf43 CIB3 OR5T3 TUBA3E ZFPM2 HPS5 OR1L3 SEPTIN6 KCNK2 APOL2 HLA-DMB TOX2 RPS6KL1 CCDC106 GJA1 POPDC1 CCNA2 BPIFA1 NLGN4Y DRGX IL34 OR4D5 PCYT1B MACF1 SEC61A2 OR5J2 FYRD1 DBNL TNFRSF19 LRATD2 HMGXB4 DRC4 CXCR3 CST3 AIMP2 GPC6 HBP1 ZBED3 FAHD1 CSF1R OR5D18 GPR141 GRIN3A RILPL1 TMEM273 NUDCD2 PEDS1 KRABD4 FERMT1 HGS PCIF1 PLP1 IRX6 U2AF2 ABHD12 UEVLD TRPM4 ZFP91 TPGS1 GOT2 PMM1 EGR2 SPP2 WBP11 S100A8 PRR23B ANKRD52 FAM171A1 ZNF695 CEP43 OR2M7 WTIP PHRF1 BAG1 COA8 PGLYRP3 ATP2B1 TM9SF4 TAF1D SOS2 LMBRD1 NANOS3 TTC36 TMEM259 HOMER1 PACC1 RAPGEF2 KCNB1 DPCD ACVR1C DENR SAP30L TAS2R13 EGLN1 MYBL2 CYP8B1 KLHL25 VXN SSTR5 SNX21 TSC22D1 UBP1 MARCHF4 TCOF1 MARCHF11 STRIP2 TUBB2A SH2B2 TNFAIP6 TFAP2E CLDND2 GRSF1 CSAG3 NDUFV3 PRRT1 SBK1 PIK3C2G REPS1 TSPAN7 ZNF550 AHRR SH2B3 CRACDL YJEFN3 MID1 LY6G6C CCL20 ZNF750 PMEPA1 ZNF202 EGLN2 CDH24 AHNAK2 ZNF704 STUM DOC2B POU4F1 FAM53B H2AC7 KIAA1614 CDK2 KRTAP4-3 GPRIN3 TAF1L RSPH1 RPS27L ANGPTL7 DUSP4 RNF144A CLCA2 NDUFAF3 TMEM229A LHFPL2 SLC20A1 IQCF1 ARHGDIB ZNF879 WDR45 IQCH HIP1R SACS GEM ADM2 NCR3 CT47A10 ID4 TREM1 PPIAL4A CIMAP1B ANKRD34B DEFB110 OR6Q1 TMEM175 LCE5A TBC1D12 CXCL16 UBALD2 MIDN S100P CXCR6 RIN2 TMEM269 PECR RERE ANO1 LZTS2 VGLL2 STAC HLA-C GRIPAP1 ZNF331 MAGEH1 WNT16 FMO1 USH1G CLC SEMA4G AIFM2 OR2T34 GPC3 JPH1 ACSM3 CIAPIN1 LSM14B N4BP2L2 RGS10 HSPBP1 VCX2 EPCAM CSF3 PSAPL1 FCRL3 ADAMTS9 CCDC183 CPLANE2 ZNF473 NHLRC3 SERPINE2 PHOX2A FCGRT CDKN2B KCNH1 CCND2 SMCR8 C19orf73 PLEKHG7 GPRASP2 ATXN1L NCF2 MOB3B ANXA5 SMIM43 H6PD FCAR NLN UBFD1 SLC5A3 C1orf226 SKP2 KRTAP12-2 CASP14 KLHL6 NDUFA2 HERPUD2 EIF1B AHI1 PDXDC1 TNFRSF11A CCDC121 DYNAP ZNF746 TAS2R43 LSMEM1 GNA15 RALGAPB ARRB1 PSD NSFL1C ZNF84 NCOA2 GNAQ PRR20B EPHX3 OR5H14 ACBD5 AGBL3 DBNDD2 CCDC9 TRPC5 KAT5 P2RY4 MBOAT2 DAZAP1 SOCS1 PRRG3 PPP1R16A DIXDC1 FRAT1 VPS4A MS4A6E OR2T12 INPP5F STARD5 CFAP141 CTSO SFTPD WFDC3 F2RL3 IGFL2 POF1B FNIP1 CCZ1 PPP1R3D CCR9 WDR24 HOXD4 GRAMD4 BTBD2 XAGE2 PPP2R5E ZNF485 BCL11B LGI3 SOX7 OLIG2 IRX1 ERICH5 CTNNA1 SKAP2 PYCARD TRMT1 PDCD10 PAX5 PNPLA4 PCDHB9 H2AC21 OR9G4 ASB14 MYMK SCGB1A1 TIMP4 SLC45A3 KIF26A MTUS2 OR4A5 TRMT44 RASSF10 UPF3B PRR5 EPHB4 CFD TM4SF18 C9orf85 GRIK1 HOXB3 OST4 STK10 OAF CHGB R3HDM4 SYNDIG1L IGFL1 MYG1 ZNF45 THEM5 CPZ GTSF1 SLC25A51 EIF4ENIF1 CRELD1 ACSM1 CD164L2 KCNIP2 ENOPH1 TNFRSF13C GRM1 PCDHA7 ECRG4 NRIP1 GPRASP1 CCK HEPH DAZ1 GPR15LG KRTAP9-3 TMEM267 ZNF701 CACNB1 TSPAN33 CCN5 SMG9 MBP VCX3A RTN4RL2 CCDC88B ZNF713 MRM2 LTN1 KYAT3 PTPRO COL8A2 REP15 TTC13 GPR179 SPARC SLCO1C1 OTP RHOV VTI1A NSG1 KCNJ13 MGST3 CHLSN PKD1L2 INAVA BNIP3 LIN54 CNOT6L FAM124A CRB1 DDX28 PGBD5 MCUR1 ZNF71 IGFL3 FAM124B CHAD MICAL3 RNF113B VASP AMACR TMEM98 PKP2 FGFBP2 ABLIM2 DCXR TOB2 SLC35E4 SNX7 PEAK3 UBE2D1 MISP3 CLEC2L DRAM2 KRT73 FABP6 ITGAX RANBP3 FAM135A ADAMTS5 COX6B2 HSPA8 AFP FBXW5 SDR16C5 SMPD1 PAG1 SLC41A1 SNTA1 TRAF3IP2 ZCCHC24 BRD8 IL6 KISS1 EVA1B SEC22C PTPN5 PLEKHM1 FAM131B JAG2 CMAS RPRM KLF8 LRRC74B FLG PADI3 RAMP1 GRINA CALB1 CCNE1 CXXC1 CHEK2 USF1 C22orf31 NEUROD6 FAM53A BSG MYO1G ORAI3 SHISA9 SYT15 CLIC2 SEM1 MLYCD PRRX1 PGAP3 HSPA4L HS3ST3A1 EIF4E2 DICER1 OR1J1 TEKTL1 LRG1 MRGBP LRRK1 INPP5A A3GALT2 FBXO34 AKR1B15 TRAM1 UNKL ALAS1 CAST RPS6KA1 OR8K3 ZNF469 CARD8 LAPTM4B CST8 TNFSF13 SDF4 TBX20 NGEF EVX2 CDC25A LRTM3 RB1 GLMN HNRNPH2 IFNAR1 ATP7A FBXL8 MOSPD2 PLIN1 OTUB2 PABPC5 BBS1 ATP5MK LINGO4 SSTR3 SLC22A24 PLAC8L1 APMAP PLCE1 CCDC51 PTCHD3 NACC2 DDX6 ZNF772 KL LHX9 MMP8 LIN52 SLC9A8 RGS22 LDB2 NKX6-1
Column: NIHMS1679674-supplement-2.xlsx-A549-Table_S1_NSCLC_CRISPR_STARS_scores_-_prexasertib_resistance_hits
Caption: MYBL2 emerged as the top hits in both cell lines (Figures 1B and S1B; **Tables S1**)

Genes (1129): WDR64 P2RY8 LRRC61 POLR3GL TENT4A TRAM1 NPC1L1 FBRS R3HCC1 CDC25A C12orf43 SLC6A7 SERPINB2 ARAP2 PCDHGA3 KLHL33 MYL3 ZNF142 FAM216A ZNF410 PHF10 POTEA PPDPFL OVOL2 SETD1B PCYT1B TIGD5 CD63 CD24 KLB ANKRD22 TDRD3 AMFR EFHC1 BEND3 FBXO42 CCNA2 APOE COL22A1 SLC12A5 LMOD3 MAB21L2 SMS SPRR4 ACOT11 PTN L3MBTL1 UCK1 SLC36A1 B9D2 NANOS3 NXPE1 SPINK13 KLLN AGXT2 UBP1 GPRIN3 HDAC4 GRHPR PNLIPRP2 ETV1 PLA2G2D LRP11 PABIR1 PHLDA1 OR4S2 ZNF875 RIMS2 OR10G4 ARX BATF3 BPY2 CYB5A CSTF2T OR52A1 OR5L1 ZNF736 BEX4 CDC25B UBE2G2 TMEM14A FAM186A DZIP3 DRD1 USP6 PDZD4 ARID1B DTNB FNDC4 ANKRD9 APCDD1 SCGB1D2 PHEX MTAP MCC CCNB1 ADAM2 MYL7 PLXNA4 ASAP2 ASTN2 MEAF6 PPFIA4 DND1 IRAK1 LAMP1 DSE QRICH2 NSUN4 OSBPL1A AGRN UFD1 MUC17 CTSS CALR DENND10 HNRNPA0 CCDC171 C9orf40 GSTM2 HDAC7 C4orf46 MFF HOXC9 ALCAM CDKN1A PBRM1 NDUFV3 PRAMEF15 B3GALT6 C9orf152 ARHGAP4 PLEKHG2 COL3A1 MTHFS CCNE1 CLEC9A ONECUT3 SEMA3B TTLL7 NRP2 FTHL17 CARD8 GATAD2B EPC2 WASF2 SACK1C CFAP107 LRRC4 STRA6 RIF1 FOXK1 SH2D1A ZCCHC24 MACC1 GJB4 FAM216B SHISA5 LRRC32 DACT1 HHIPL1 NACC1 PRKAR1A ZNF853 LSS AZIN2 FLOT1 TLK1 ATP23 TEP1 TAT ITGAX LRRC30 ERC1 ADAMTS15 PROC TMEM74B FADS3 KLF14 KRTAP10-8 TNFRSF19 LIN52 RP9 OR10G7 TBX15 ADCY1 CIDEC ECHDC3 CDH1 F2RL1 CHPF2 TSC22D1 SLC25A33 NFAT5 GATA6 CDH9 FBXO48 PERP MACIR LY6K SUSD5 FUOM TAF4 GPX2 OAT HECA SBSPON PLCE1 SRSF10 CLDN1 ARHGAP28 RANBP3 BMPR1A C7orf25 HIKESHI BASP1 ASZ1 DNAAF11 RPP25L IGDCC4 UST TRIM34 KIF13A ATG13 AKAP8 SCAF1 SGPP1 ZEB2 SYCE1L ENTR1 MEX3D HRCT1 FXYD2 AXL CHD1L VENTX WDR45 YPEL4 PIR CCR7 TAFA1 ANKRD37 S1PR5 CREB3L3 ITGB7 NPBWR2 FBXO46 GCSAML BICD1 PCDHB9 NDP LRRTM2 LEPROTL1 PREX1 RAG1 PSME3 TRIM67 UMOD PAM ABCB6 RBP2 SLC28A3 VMO1 POMK IGFL2 WIPI2 SPAG6 LHFPL4 MMD GZF1 ZWINT ZNF460 NYNRIN REG1B RFLNA ZNF488 CXXC1 HSPA8 RALGAPA2 PLAC1 SLC43A1 PRAMEF20 RAB39B EIF3H ANKRD26 CAPN5 NUTM2G INO80E PRG3 C6orf62 PROM1 BARHL1 CAMK1D OLIG3 NDUFA7 SLC10A1 HDAC10 LZIC ADGRL2 HYAL3 CYB5D1 ZNF358 PROX2 CHUK MPP7 PITPNA TNMD POTEC CD177 KIR2DS4 ZNF787 BMPR1B TENM1 SLC15A2 ATXN2L C1QTNF5 USP12 PAQR3 EPB41L1 CXorf66 EIF2AK4 IGFBPL1 SDC3 AQP8 TMEM223 TMEM273 TRMT13 PABPC4L OTUD5 MBOAT4 PCYOX1 EPN2 PEAR1 PRMT6 CAP2 LRBA KRTAP17-1 KLF13 CAMKMT CMBL OGFRL1 TMCC1 BCO1 NPTX2 BRD8 THBS4 CPXM1 DMKN IRS2 CNTF AMY2B PLEKHA7 SMCP STEAP3 LMO2 ZNF383 PF4 ILDR1 ZNF101 ZNF329 GCLM CCDC70 LTA CLDN20 BMX FRMPD2 BHLHE23 DAO KRTAP5-5 SIPA1 HCAR3 EPHX3 SLC22A13 CALHM1 FBXL18 FAM163B RINL OTOP1 XPO4 CCDC172 ADIPOR1 SMIM11 TUBB2A AJM1 OR8H1 RRBP1 CP KCNJ8 LIN54 CASS4 DNTTIP1 MANSC4 CTSZ ZNF558 CASP4 LDAH MYL1 ZDHHC2 KRTAP1-1 NIPSNAP3A HS3ST3A1 ACTRT2 GSDMC ECE1 CLDN11 ARHGAP15 SFTA2 CIZ1 PSME4 QRFPR NGRN PRXL2B CELF2 SLC49A4 ABI3 CGB1 AP4M1 GDF10 HBD CNTFR WFDC5 TAF15 ZNF385A UBR5 ARFGAP2 YBX1 PRRT4 ADGRV1 FADS2 MAP9 CDH12 NKAIN1 SIRPB2 HIPK1 SAA2-SAA4 SPOCK1 TCHH NFATC3 COBL OSBPL11 MYOM3 FAM241A PLXNB2 AP5S1 OPRL1 PCDHGA11 HOXB2 HCAR2 ARSF E2F8 DCBLD1 DZANK1 SAV1 CST5 KRT84 FHL3 LSM12 CCNL2 ARHGAP31 CRACDL RNASE6 PSENEN SCYL2 OR2A14 LRRC17 HLA-DQB1 LMX1A LCN6 MVP PPP1R3G PRPH METTL25B VHLL PTGR1 AP1M1 ZDHHC13 EHD3 KLHL24 PGA4 OLFML2A RNF25 ETNPPL YDJC CCDC6 CXCR6 DCAF5 FOXS1 GOLGA6C SEC24C ANKRD18A XPNPEP2 EGR1 MEF2D BARX1 CGAS C20orf141 CBLB CCDC62 TRPV6 KRTAP24-1 ANKRD13D ZFAT TMEM187 PLXDC1 SYTL2 RHOBTB1 IGFBP6 APOC3 STXBP1 ZNF772 RAB43 E2F7 ITGB1BP2 CST4 PHACTR3 IL17F TRPS1 NDEL1 UNC13A PCCB OTOS POGLUT3 VCY1B ARSG KPTN SF3A3 SLC29A2 KRTAP19-5 GRB7 PDLIM2 ACSL4 ANKRD46 CLIP1 ZBTB46 BARHL2 KIF9 DHRS3 MUC1 CHPT1 SVIL DEPDC4 MUCL1 ASCL2 LXN ACTN1 NKX2-2 CYP21A2 SYNE4 CYP3A7 FAM222A IER5L DLEU7 CCNA1 FABP6 MRPL58 CNKSR1 DOK2 CLVS1 TIFAB MBP GSTT2B CLCN3 TAPBP APOL6 IKBKB NRXN3 MEX3C GRB10 NR5A1 CCL18 PIK3R5 S100A11 CST9 GJB7 SDR39U1 TCEAL8 SOS2 CHST7 ITSN1 GOSR1 OR2D2 CREB1 PIK3IP1 NAA38 KCTD6 FAH SLC26A8 DUSP9 SLC6A6 GATA4 HK2 BAG6 DGKZ POU4F1 OR10H1 STX10 SPPL2C SPATA9 SAMD3 TANC2 PYDC2 CLCF1 HNRNPA2B1 PCDHA7 BTBD19 PRMT3 TNFRSF10B CDKN2AIP INKA1 C2CD2 DDC NGB FOCAD TIMP2 SHANK1 SLC4A2 CTAG1A RPUSD2 FTMT RILP DEFB110 KLK1 FOXA2 ZFYVE27 C1QTNF12 CHDH FRRS1L TAX1BP3 CYP2C18 KANK1 CHST12 ZNF616 HNRNPA1 IGF2 FERMT1 CEP83 MAMDC2 OR13J1 ABHD12 LDLRAD2 SLC9A4 FNDC3B CBLL1 MTA1 CAST MACROD2 SCN11A PYDC1 RSPO3 PLGRKT ASF1A RGS9BP BMP15 CIMIP2B EPB41L5 F9 CCDC28A PHACTR2 ZNF485 CPZ LSM14B UNC80 PGBD5 C5AR1 THBS3 LYG1 ZNF570 APOL2 KLF15 PRNP ZNF385C SEMG2 SELP CLDN23 ST8SIA6 CLPSL1 FCHO1 DPM2 ATF6B SYT3 NOC3L ZFYVE21 UCMA ANKRD61 DGKH RGS21 TET1 FGFR2 NT5E AAMDC MX2 SYNDIG1L POLI SPRING1 NRIP2 CXCL17 RNF214 PRAMEF8 PIP4K2A TBC1D21 H4C1 TLK2 FNDC9 SLC38A4 BIN3 PRR20E OR2W1 CHEK2 KLHDC1 BSPRY MDH1 MS4A6E ATP1A4 SLC35F5 ATP7A GREB1L PARVG A4GALT ZBP1 CCNB2 MAPT CD164 OR9G4 SACK1G OR1J1 LYLDT1 C11orf91 SLC37A3 SDCBP MIIP H3-4 B3GNT9 CAMK1 DIS3L KCNK15 SPEF2 C20orf173 OR6Y1 THEM5 HPF1 KLRC2 CYP39A1 CCN5 SEPTIN12 LMBRD2 PRR3 SLC67A2 OR1L8 ZNF326 CNDP1 CFAP43 ZNF592 TDRD9 ZNF117 CSNK1G1 TRPM4 BANF2 NREP TRIP12 LANCL3 EMX1 OR6C74 RASIP1 ARVCF SACK1D MYO5B ZNF814 ZNF740 TIPARP C3orf80 AIP PARD3 STYK1 SERPINB6 GLTPD2 SFRP5 GRAMD1B WNT11 RABIF TMED9 BOD1 MIF4GD FXYD3 SENP8 CLEC4E CD320 ELFN2 EIF4G3 PHF8 APOBEC3D GCLC CALCR SLC22A23 NKX3-1 LRRN4 HAO1 INPP5K PARD6G DAGLB TRPM5 IQSEC3 CHCHD7 IRX5 FAM135A ARHGAP27 BABAM2 USP26 CPEB3 REEP4 MTMR2 CALCA CNDP2 DCP2 ALPL OR6B2 PTPRN RER1 PCDH15 SLC39A8 GJB2 CD276 TOLLIP TMEM222 AKT1 CPNE9 MAPK1 CTIF CTSG PLK3 CYSLTR2 ATOX1 THBS2 PBX4 ZNF547 SMARCA4 CDCA7 NUP153 ATL3 C19orf44 TPBG MSLN KLK7 EBF4 SMR3A LY6E FAM229B EDRF1 TCEANC PLCZ1 FADD WDR11 PRR5 SSC5D HDIP1 TMPRSS7 SLC2A7 GNAT2 TCHP WASF3 LAPTM5 MAPK9 CNGA2 LAT2 SLC22A1 ARHGAP8 DDX19A RBM12 SMLR1 STAC3 S100A7 SLC71A1 DOCK2 SSNA1 CEP295NL BEND2 NUP42 OR4X2 MANEA FPGT-TNNI3K ASB11 NOG ZNF585A MYD88 ISOC2 ARHGEF10L HBS1L ERP29 XXYLT1 KY NGLY1 PRRT1 BEX5 MEI1 FBXO10 KRTAP19-3 TLR7 KCNA4 FAM124A FURIN P2RY4 ACAD8 CAMP ABCG4 ZNF529 NRF1 SCML4 DEFB132 PARP3 NTSR1 SPATA31D4 CEP131 MRC2 MNT KRTAP12-4 OTUD3 DCDC1 EVA1B SIAH3 TEPSIN B4GALNT4 AMDHD2 TATDN2 SLC25A35 SGK3 CALHM2 NAP1L2 C11orf86 CUL1 HESX1 DUOX1 HS6ST2 CD38 TMEM259 CRABP1 CLDN8 ZDHHC21 EVC GRM4 CES1 PNMA5 DOK5 MTMR10 GLB1L3 TCEA1 FOXM1 CLDND2 NXF2 KLRG1 ZNF491 INSM1 HMGA2 CDC42BPG PGAP3 ASB9 SLC32A1 MAP3K3 TRAM2 NHS SCRT2 NFIB CELF4 CRX KCNB1 CAPN6 TFAP2E PCDHGC3 MRGPRG WDR62 EDN3 ELF2 NUSAP1 RSPO4 EPHA2 UBE3B RELN EZR MID1IP1 RAB1B CLINT1 KCNK17 LYNX1 UBE2S MORC2 DGKK SYNGR1 KRT83 MYH15 DPYSL5 C10orf120 HCRTR2 STK33 ZBTB7A NKX3-2 LMF2 DDB2 KRTAP7-1 RTL8B SLC41A2 ZNF135 MKNK1 IER2 ALOX5 DEFB116 WDFY3 TNFSF11 FLG TPSAB1 BAZ2A POPDC1 CD5L REXO2 MSH4 FAM171B KIRREL3 HM13 CYP1A2 DACT3 DDR1 BCAT2 SLC6A14 N4BP3 KCNMB2 DUS1L CD3D SLCO2A1 STAMBP UBAC2 SHOC1 PRR23E ZNF396 CPA2 TMEM243 LIN37 APOD PITRM1 DOK6 LY6G6C PDE8B GPRASP2 IRX3 FADS6 PLAT FBLN1 GRM2 MAFG MAVS BRD4 LTF ARMH2 PLAAT4 SMIM10 APBA1 FGGY HSP90AB1 UBOX5 HBM ACOT1 KIF5B VSIG10L ZNF71 BTLA FUNDC2 URAD UPRT IFNL3 MAGEA12 IRS4 LOXL4 PCDHA6 OLIG1 TRIM15 MAST3 ABCG1 KRTAP21-3 PRAM1 ARHGEF18 PTPN13 OR2T34 UGT3A2 ZNF596 OLFML1 GUCD1 HDDC2 SMIM18 MRGBP DKK3 HNRNPF RAB1A YBX3 ATF2 KHDRBS3 ADH1A ACOX2 TM4SF5 HAS1 CYP2F1 RTL6 EIF4B JPH3 PTPN9 JUNB PRF1 RGS10 PTH1R TENT2 USP13 FYN CDK19 RB1 FOXD2 SRPX DCUN1D1 TP53AIP1 PALS1 CEP78 INPPL1 IL33 DYNC2LI1 OR7G1 KRTAP13-4 TSPOAP1 MYBL2 PRDM8 HCN1 LRIG3 ZC3H7A ANKRD53 IQCF6 CD93
Column: NIHMS1679674-supplement-2.xlsx-NCI-H460-p-value_0_means_1_00131372371e-06_FDR_0_means_0_000128056899555
Caption: MYBL2 emerged as the top hits in both cell lines (Figures 1B and S1B; **Tables S1**)

Genes (1364): TAF6 AARS1 PADI2 ACSBG1 BCL2L1 CLSPN FSTL5 PPP1R14B PSMD1 DSTN CAPZA2 ELAVL1 POLQ EDDM3A RFT1 COCH CLGN SLC38A9 IL21 IFNAR1 VPS36 ATP6V0B TEKT2 CIB4 PPIH THOC3 ATP6V1B2 RSF1 RBSN CDC27 ARL5A URI1 MFSD11 ISY1-RAB43 PSMB1 RPS24 RPS25 VPS13A ELOVL7 ACAD10 POLD3 RPL8 CABIN1 H2AC8 RHOF DDX21 POLR2B NUP37 ATP2A2 TBL3 SAMD9 ATP6AP1 CYLC2 ANP32D TET3 INTS11 EIF3B NUP160 NBEAL1 ABCB7 IFT43 GPC5 ELOB RNMT ULK2 RGS12 NFE2L2 KDM5C DNAJC9 WASHC5 H2AC19 IRAK3 TIGIT RPL30 ARB2A EMC3 TAF8 HHAT RPL23A DHX15 TBC1D3H LTBP1 TMEM258 TAGLN2 USPL1 DDX42 BUB1 PMM1 IPO7 PON2 POLA1 OR7E24 TIMELESS SYNE2 SART3 PPP2R5C SEC24A RMND1 SACM1L ACTMAP RPS29 PISD NOSIP SYS1 ZNF112 ODAD1 NPIPA2 WDR75 DOLK CCNC NBPF10 FCER1A FRRS1 ISY1 UNC5CL PSMB3 MAP3K2 ACOT13 SLC6A9 EFL1 OSBP SEC61A1 TOP2A SSRP1 NAPA TBC1D3G PNN ABCC5 MED13 TM2D2 SNAPC2 ATXN10 PSMD14 CDC40 CCT7 LYPLA1 UGGT1 UNC119B TMEM87B ILRUN SFPQ C6orf89 SNRPF KPNB1 GTF2B DAD1 ACTR10 EIF2S3 SAP30BP ZBTB11 GGTLC2 USP17L28 PRKD3 ZNF181 MYH9 CDC7 IL1RAP TRIB2 RPS7 MAX ARFRP1 PYY TCFL5 BET1 CNOT10 TXNDC16 ZNF148 PSMB7 PSMB2 PIK3R4 ZNF407 CERS5 IPO13 CNOT3 MGST2 KRT2 SYNRG WDR82 LGSN PRH2 RTCB ESCO2 STX8 RNF122 HMGCS1 RINT1 GPAA1 PRMT1 ARCN1 PPP5C PPP1R11 API5 HNRNPC RPL13 H2BC18 CD53 AURKA BRAF TICRR G2E3 TBC1D3I LYRM7 TMEM190 AGAP4 WDR25 SLC30A9 RPTN QDPR SRP19 CDC6 UBR4 CDC20 EXOSC9 TM9SF3 GOLGA6L10 SLC35B1 RPSA SRSF1 FEM1B FTSJ3 CCDC144A SUPT5H CCT6A AGPAT4 U2AF1 GPHRB SRP54 DDX20 SBNO1 EEF1AKMT1 INTS4 CDC23 RPL27 SH3BGRL2 VOPP1 CFLAR ENTPD7 USP37 DHFR POLR1C FGFR1OP2 NFKBIB ADAM22 GFRA4 TIMM10 CTDSPL2 INTS9 ATP5MK EAPP TARS1 AKIRIN2 FUBP1 RPS15A EIF2B2 FAM228B PSMC2 SMN2 BUB3 PSMA7 ANAPC1 GFPT1 EYA3 TXNIP MED4 ZNF530 DLGAP5 ARL5B GRAMD1C MISO1 PTPN23 RPL17 LAIR2 RPL7 RUMY1 PWWP3B CDRT15L2 SAP18 GRPEL1 PRRT4 VIRMA POLR2I RPA3 EIF6 PRPF18 RWDD4 EBAG9 ASH2L CDC5L SBDS TMEM140 CDADC1 SEM1 HCFC1 TTC14 ACTR5 KICS2 CENPM PLEKHG6 ZFYVE9 PIK3C2A RNGTT USO1 ORC2 YTHDC1 SPDYE2 FANCI KMT2A TBC1D3L FRS2 GPR171 IRAK4 STRC TAF5 EXOC3 ZNF830 WDR81 ZFYVE16 INTS10 RFC1 ZNF165 KDM2A SLBP ARHGEF26 RPS15 ANLN DARS1 TSR2 DHX8 LETM1 RPL15 SFI1 RUVBL2 SUZ12 MAPKAP1 PAQR3 RGPD5 TXNL4B XAB2 CCT4 SLC16A12 PSMD6 CYTIP RPL34 INTS15 FSCN1 MTERF2 FFAR2 P2RY6 NBPF11 EIF3E LST1 BUD31 GOLGA7 STX17 CIAO2B ZNHIT2 SGPL1 MED26 TSPAN2 ANKRD44 ZBED11 TP53RK BMAL2 CDC123 CTR9 RPS3A SRGAP2 NPIPA5 PSMA5 COPA MRPL33 STRADB OVCA2 TPK1 ZNF367 LCP2 NODAL ZNF649 FBXW12 MROH2A PDCD2L CWC22 TFAP2A UBE2L3 USP17L19 ITPKC ANKRD28 PKHD1 CFAP298 H4C15 NPIPB9 DNTTIP2 LGALS3BP ORC3 EPSTI1 ATP6V1E2 SF3B3 PJVK POLR2J3 LSM6 FXR1 TMSB10 PSMD12 EXOC1 WWC2 PSMB4 RPS19 TAF2 STXBP3 AAMP GPR87 SRSF7 ANKRD20A1 MCM7 H3C7 HSPE1-MOB4 CMKLR1 PRIM1 TRIAP1 SPDYE5 RBP3 NBPF9 TSG101 SNRPG WDR47 SRSF3 ACSL3 KANSL1L RHOG USP17L11 HNRNPL ELMOD3 SGTA DNM2 RAN UTP20 TIMM9 GTF3C3 SCUBE3 CLRN1 TIMM29 PRPF40A FBXW7 PHF5A RPL36 MAD2L2 RPL35 BRF1 HYOU1 TARDBP SF3B2 RUMY3 FERRY3 SF1 DNAI4 CT47A12 NUF2 PCF11 SERF2 PSMA2 CDC37 LRP2 LCT PIK3CD DDX1 RAP1B PPP4C UPF1 INTS1 TBC1D3C ZPR1 POU5F1B RPN2 HARS1 STT3B EFTUD2 HSPD1 TRAPPC2 OR5H15 LRRIQ4 NPIPA3 POGK EEIG2 TGFBR2 EIF3G NETO2 CHAF1A RBM22 RPL17-C18orf32 PSMC4 RPS27A THOC2 RPL27A EVI5 ZRANB2 VPS25 NUP93 GPX4 SMU1 EEF2 CIAO1 ANGPTL5 DIS3L SEC16A PPIAL4D SMC6 CARD9 DPY30 OR11H1 FBXL4 ZNF573 COPZ1 RIC8B CTAGE9 PIGK EMC7 DONSON DDX27 DKK1 PLRG1 UTP3 H4C11 ATP6V1G1 DEFB125 PPIAL4F RPS26 EFEMP1 RAPGEF1 MED7 RABGEF1 PAFAH1B2 CLTC WDR77 ECT2 RIOK2 DDX47 KIF6 RNF113A SPC24 NEDD1 POLR2K TASOR RPL10A RFC5 SHISA4 LDHA RPL12 CTNNAL1 POLR2D ADAM18 HHIP AMBN HSPE1 LRRD1 OR5B3 EIF3D ZNF626 ZNF552 PPA2 ITGAL NCF1 RABGGTB SF3B5 CCT5 PSMD7 DNMT1 TRPC5OS HNRNPK RPL39 ASF1A IGSF6 PSMA3 YJU2B BLOC1S2 SLC17A6 TUBGCP2 NTAN1 MED14 RABGGTA BUD13 NLRP8 GNAI1 ZNF844 RHOQ KRTAP4-6 GPR142 PYROXD1 CKS1B NUP98 LEPR GINS2 SLC25A28 LMBR1 FNDC5 NOCT OSBPL8 THAP12 ZNF28 C3orf18 RPL10 MAP2K4 LONP1 YKT6 PPIL2 PLEKHH2 GLCE PSMB5 NFU1 ZFP69 RARS1 PSG9 SF3B4 GTF3C1 ASB3 ZNF875 NARS1 RPA1 ELOF1 COXFA4L2 DUSP11 POLR2L OS9 CNOT2 BMI1 ABHD4 SOS1 CSE1L MCMDC2 CTDP1 PAK1 POLR3B DBX1 HMGB1 TMX2 CCL5 RPTOR IER3IP1 C2orf15 SLC52A1 TIA1 SPC25 PDK4 SMIM2 MDM2 HSCB AGO3 COPG1 RSBN1L SLC15A1 NBPF8 ATRX NEK2 RPS8 EIF2S1 DCTN6 HSPA5 LUZP4 RFC2 FRG2B MSN PPP1R7 BTF3L4 POLE2 FBXO28 XPO1 TTC23L HDGFL2 SRF ETF1 SNRPD1 PPP1R8 FBXO11 LMLN PHB2 SPTSSA NXF1 SLAMF9 KDM4A POLR2H SYNPO2L BCAS2 CRNKL1 ISCU PBK NBPF15 SRR COTL1 C20orf202 SNRPA1 POLR1A ATP5PD PLK3 CHMP6 PSMG3 MCM5 ADGRE5 TATDN1 NAB1 GGPS1 RPL5 MCM4 SRSF2 DRICH1 TBC1D3E GPR63 TLR6 ZDHHC3 USP8 RBBP5 HDIP1 RUVBL1 RPL36AL VCP EIF2B4 COQ10B HNRNPCL3 TUBGCP5 RPS4X TRMT112 CDC20B CENPU H4C14 SLC16A6 NCAPG2 PLEKHA6 NMD3 SUPT16H RPS12 SNAPC4 MED6 ME3 SF3A1 PRP4K FSD2 SLC38A6 NOP2 GPHRA MAD2L1 GTF2H3 WASHC4 HSPA9 CDT1 TBPL1 PPP1R3E TOR1AIP2 ATXN7L3 TBX10 DCAF13 TMED10 LSM2 TRIM64 ALG14 POLR1D PLEKHG1 PAK1IP1 LSM8 RNF113B NDC80 ATAD5 PPP6R3 COPS2 UMPS MALT1 TRUB2 PELI2 EIF5 GOLGA8O EAF1 RPS27 STIM2 NSF ACKR3 NUP155 APLF RPL38 PPT1 ASPM PPP1CB TTI2 SOD1 PRPF19 ACKR5 SLC39A7 VEZT GOLGA6A ZNF641 PFDN6 RPL3 ZEB2 PRMT5 SPDYE2B PUS10 RBM39 ATG4B ABCE1 SPATA6L SNRNP200 DPAGT1 PGGT1B NCBP2 NBPF20 MED31 ISG20 TXNRD1 DNAJB14 WDR33 SNRNP48 IL9 KPTN U2SURP TSPAN5 WSB1 TGS1 H1-2 NACA SLC35D2 GPN2 UBE2V1 METAP2 TTC21B DHRS7C SRP68 SYCP1 PRPF8 PSMD3 H2AC13 USP17L15 HAAO TTK LRRC49 IGBP1 MEFV ASF1B GPATCH2 GTF2H2 ACP4 COPS6 G6PD CHRNA9 MTREX RPP21 DUS3L SPATS2 TXN TRAPPC3 TPH1 NDUFB8 GTF2E1 PSMD11 NLE1 TTC1 NPVF SKP1 NUP58 PRPF6 CT45A9 PUF60 CNOT1 EEF1A1 RBM8A TMEM109 ARL6 CEBPG ITGA1 RRN3 KRAS FBXO4 YARS1 NBPF14 TEX10 TTC9C TMEM60 ERC2 GPKOW PLK1 TCP1 ZUP1 USP33 MYO5C RPS10-NUDT3 ACTR2 SEH1L CRCP RPS18 SRPRA CFAP276 ABI3BP CHERP TRIM49 CUL5 SZRD1 DDOST UBL4A NAA15 ITGB5 FHAD1 SFR1 POLR3K SNRPD3 EIF2B3 PRAC2 NUDT21 DDX50 TAF1 FIP1L1 FOSL2 MYO5A COPE PSMA4 ST7 GTF2A1 RPS23 PHAX CDCA8 FAIM2 LHFPL3 MYH15 EIF2B5 TPSG1 VMP1 RAB34 INTS7 NUP133 ESS2 REEP4 SETD1A NUS1 USP17L25 RCCD1 COL4A2 PSMC3 CTAGE1 NOL8 FDX2 XRN1 CHURC1 SSX2IP TPST1 CATSPERB LARS1 RPRM TNXB RPGRIP1 MIS18BP1 TRAPPC11 ANXA9 SPDL1 ATAD1 TBC1D3B GREM1 DDX23 ZNF417 DHPS BPNT1 SART1 SNRPD2 TIMM44 FAM111B TAS2R7 CYP2S1 PLEKHA3 MED11 PSMC6 GALNT6 MED25 WDHD1 RPS28 IARS2 USP17L26 BBS5 TMEM191C PMPCA METTL8 RMI1 IARS1 SRRM5 PPP1R10 ELOVL6 BYSL CNTN4 GPR12 PPIL4 TOMM22 STRN3 BOP1 NCBP1 CFAP74 NELFA GLE1 PREB DDX10 NUP205 ERP44 ZFP36 GSK3A ALDOA RTF1 SNRPE VARS1 GBF1 RALA VPS41 CARS1 NPAT MMP27 IDNK ZNHIT6 PWP2 RHOB ELOA EIF2S2 UBL5 CCT2 TLCD2 PCDHA13 ALYREF CHMP4B TBC1D3K PLSCR2 CTDSP2 AGTR1 POLR2F MCM2 HAUS5 ERLN NUP107 OTUD4 SNU13 CDC16 OR10G3 ARMC5 SCARF2 CFAP46 SPCS3 UXT RPS20 RPS17 DPH6 IFNA8 RPL35A RPL6 LRRC66 SPG7 BCL2L2-PABPN1 RPL31 CHMP2A NOP58 RPL7A SGSM2 TAS2R8 PRSS58 ORC6 OR5H6 SUGT1 ENPP5 RPLP1 POLR3A USP39 TMEM91 ILF3 TOLLIP STRAP VWA5B1 CSNK1A1 APELA PCNA CYP2A7 VPS28 SHOC2 LMTK3 LGALS2 NECAP1 EIF3I ITPR2 UFC1 RANGAP1 USP17L22 PLD3 C1GALT1C1L LRRC71 CACUL1 NPLOC4 DRAM2 NR2C2AP DDI2 NRG2 SPCS2 AFG2A PDCD7 FAM25C GTPBP4 ELOVL2 TMEM71 NIPBL MIS18A POLA2 DYRK2 INTS8 CT45A7 PPTC7 OR11H2 TVP23C-CDRT4 POLR2C HELQ MICAL2 GFER POLD2 CSNK2B SUCLA2 ANO4 ZBTB18 DTYMK CDS2 ZNF638 TMEM184B USP7 RPL21 TIPARP EXOC4 OR8J3 KARS1 RRM2 DDX46 MAK16 SELENOF PAFAH1B1 ZNG1E EXOC5 KIF11 PRKAA2 TROAP TTC27 RBM10 PFDN2 LMAN1L THG1L FAM91A1 EIF3CL TBC1D3F GUK1 DDX59 MTMR14 CUL2 SDAD1 ZBED8L SF3B1 PHIP COMMD7 RPS11 EIF3C CDIPT SREBF2 CLOCK INO80 IPO11 SENP6 ALG11 RPL37 GTF2E2 CETN2 ARHGAP29 SUPT6H PSTK BTBD1 EIF3A SF3A2 NFS1 BSPH1 ASIC1 PPIAL4C OR6C68 ETFA PPP2R2A BTBD8 POLR3E SRSF11 RPLP0 RAB5B MCHR2 SECISBP2 RPL9 GCNT7 ATP6V1A CSTF2 ALG5 ITGAV ALG2 SSBP3 PRELID1 SC5D PSMD4 BORCS6 GRAMD2A PPP6C COMTD1 NUTF2 SLC2A7 USP17L30 INTS6 DCHS1 TAS2R10 PRKRA TTLL11 NSMCE2 POLR3G ZNF431 AK6 GALK2 TRPC7 OR4C12 RNPC3 SMAD3 DBR1 APC NFYB NUBP1 CHD8 PSMD2 RPL19 WNT1 SLC4A10 OGT ANO10 SRP14 ARMC7 SPATA31A6 NIPA2 CFL2 CCS MSTO1 TOMM70 NAA10 MEIOC ELP3 H2BC15 TSLIG1 MCM6 CYP24A1 THNSL1 PSMG4 YAE1 LIMS3 ARMCX4 TP53 NOPCHAP1 DUT AOAH DIDO1 CHEK1 FBXO3 NSMCE3 SNF8 FARSA SERPINB13 NADK2 DNAJC17 PRDX1 FRMD8 RECQL PAF1 USP17L18 MEPCE TCTN1 MBLAC2 COG3 LRRC37A SMN1 RPAP1 RBIS PRPF38A IRF2BP1 RPS9 CIAO3 SLC22A10 SUPT4H1 GOLGA8K GDAP1L1 H1-4 POLR2A UBA52 SF3A3 RGPD1 CD24 C2orf80 SIN3A RPS6 CHD4 TRAPPC4 RPS13 EEF1B2 RAB9B MFNG TSPYL2 PHB1 NUP214 PKN2 VPS13D CPA1 RPS10 RPL32 ABCF1 SMC2 RBM14-RBM4 TLN1 TBC1D3D NCK1 RPL24 C2orf68 UBA1 IK MLST8 TUT7 SEMA3C RRM1 POTEG SESN3 ECD DDX11 BCCIP POLR3H LINC02210-CRHR1 OR51D1 ALG1L2 NUP35 PPP2R1A FNTA PNLIPRP1 ZBTB7B CSTF3 GOLGA6L1 OR2B6 TALDO1 RPL11 KLRC4-KLRK1 PMPCB GAGE2D MARCHF7 KAT8 KBTBD2 MAGOHB DEFB130A TMEM161B MAT2A LSM5 LTO1 OR4K2 GPN1 ATP1A1 PSMA6 RPN1 COG4 RFC3 TOPBP1 HNRNPCL2 PRIM2 SIX1 NUP88 RPS6KA4 CFAP77 RBM25 FAM219A MUS81 ELL RPL14
Column: NIHMS1679674-supplement-3.xlsx-A549-Table_S2_NSCLC_CRISPR_STARS_scores_-_prexasertib_sensitization_hits
Caption: the top hits in both cell lines (Figures 1B and S1B; Tables S1 and **S2**)

Paper: PMC7970065 (part 1 of 2)
